Paper: PMC9715525
Source: Rummagene, which extracts columns of genes from supplementary tables. Genes are given as human symbols even where the study used another organism, and not in the table's order.

Column: 11419_2021_Article_606.nxml--ID; 11419_2021_Article_606.pdf-6-ID; 11419_2021_Article_606.pdf-10-ID
Caption: total of 15 metabolites were identified for PX-2 (F1–F15), which are listed in Table **4**  Comparison of the three in vitro models of PX-2 metabolism (pHLM, CYPs and fungus)F1F2F3F4F5F6F7F8F9F10F11F12F13F14F15PX-2
Genes (10): ATP5PF F10 F11 F12 F2 F3 F5 F7 F8 F9
